Gene lists read by software from the paper's tables and supplementary files (Rummagene). Names were converted to human gene symbols, whatever the organism studied; row order is not kept.

Genes (15): HILPDA CXCR4 WNT5A PHLDA1 AREG TXNIP DUSP6 IGFBP3 EFNA1 ZBED2 ADM SLC7A11 FBXO32 CYP1B1 EGLN3
Column: 12890_2020_Article_1062.nxml--Gene
Caption: characteristic genes of smokers and COPD subjects. We finally identified 11 genes (ADM, AREG, CXCR**4**)  The parameters calculated via stepwise logistic regression analysis(Intercept) NS|SMKADMAREGCXCR4EFNA1EGLN3FBXO32HILPDAIGFBP3SLC7A11TXNIPWNT5A(Intercept) SMK|COPDDUSP6

Genes (12): ADM WNT5A FBXO32 EGLN3 CXCR4 AREG EFNA1 HILPDA DUSP6 IGFBP3 SLC7A11 TXNIP
Column: 12890_2020_Article_1062.nxml--Unnamed_0

Paper: PMC6998147
